Paper: PMC9303225
Source: Rummagene, which extracts columns of genes from supplementary tables. Genes are given as human symbols even where the study used another organism, and not in the table's order.

Column: BJH-197-110.nxml--Unnamed_0
Caption: immunophenotypes between healthy donors and ITP patients. Both CTR and MSC cells express surface CD**1**  Immunophenotypic characterization of control mesenchymal stromal cells (CTR‐MSCs) and immune thrombocytopenia (ITP)‐MSCs. The table shows the antigens revealed using a FACSCanto flow cytometer (BD Biosciences, Milan, Italy) and the relative percentage of positivityCTR‐MSCsCD105CD73CD90HLA‐ABCCD45CD14CD34CD13CD31CD80HLA‐DR
Genes (8): PECAM1 CD34 ANPEP PTPRC CD14 THY1 NT5E CD80
